Paper: PMC7407225
Gene lists read by software from the paper's tables and supplementary files (Rummagene). Names were converted to human gene symbols, whatever the organism studied; row order is not kept.

Column: cells-09-01699.nxml--DUB
Caption: Numerous histone-modifying DUBs have been implicated in the repair of DSBs (Figure 1, **Table 1**)  Histone-modifying DUBs, the complexes they form, and their putative roles in the repair of DSBsBAP1BRCC36DUB3/USP17L2MYSM1/2A-DUBPOH1/PSMD14USP3USP11USP16/Ubp-MUSP22USP26, USP29, USP37USP44USP48USP51
Genes (8): USP3, USP11, USP51, BRCC3, BAP1, USP44, USP48, USP22
